Paper: PMC3682754
Gene lists read by software from the paper's tables and supplementary files (Rummagene). Names were converted to human gene symbols, whatever the organism studied; row order is not kept.

Column: ebo-9-2013-229.nxml--Gene_family
Caption: this case, we analyzed a total of 72 genes (representative of 23 gene families) (**Table 1**)  Genes analyzed by Alvarez-Ponce et al,2,3 Jovelin and Phillips,5 and Wang et al.1IGFBPINS/IGF1INSRIRSP85P110MELTPDK1AKTSGKPKCTSC1FOXOGSK3TSC2EIF2BɛGYSMYCRHEBTORRPTOR4EBPS6KEIF4ERPS6FOXL1HIFCYHPTENTotal
Genes (21): RORC EIF4E RPTOR TSC1 RPS6KB1 FOXL1 SGK1 TSC2 ARHGEF7 PTEN RHEB VEPH1 PDK1 INSR PRRT2 CMA1 MYC IARS1 GYS1 RPS6 AKT1
